Paper: PMC13506373
Gene lists read by software from the paper's tables and supplementary files (Rummagene). Names were converted to human gene symbols, whatever the organism studied; row order is not kept.

Column: Table1.xlsx-Table_S1-Unnamed_3
Genes (7): AURKB BUB1 CDT1 CENPA FOXM1 GAPDH H2AX

Column: Table4.xlsx-Table_S4-Table_S4_Differentially_expressed_genes_between_GS_and_CIN_subtypes_in_COAD_patients_from_cBioPortal_p_2_0_10_⁴
Genes (1465): AACS AAR2 ABCA12 ABCD4 ABHD12 ABHD14A ABHD3 ABR ACAA2 ACADS ACADVL ACD ACO1 ACO2 ACOT8 ACSS1 ACTL6A ACTR5 ACY1 ADGRG6 ADH6 ADNP ADNP2 ADRM1 ADTRP AEN AFAP1L2 AFG3L2 AGO2 AGR3 AHCY AIRIM AK4 AKAP19 AKAP5 AKAP7 AKIP1 AKR1A1 AKR7A2 ALAS1 ALDH1L1 ALDH2 ALDH3A1 ALDH3A2 ALDH3B2 ALDH6A1 ALDH7A1 ALG11 ALG5 ALKBH5 AMOTL2 AMZ2 ANG ANKFY1 ANKHD1 ANKHD1-EIF4EBP3 ANKRD10 ANKRD13B ANKRD27 ANKRD30BL ANKRD49 ANKRD52 ANO7 ANTXR2 AP3S2 AP5Z1 AREL1 ARF6 ARFGAP1 ARFGEF1 ARFGEF2 ARFRP1 ARGLU1 ARHGAP39 ARHGEF33 ARHGEF37 ARHGEF7 ARID3B ARK2N ARL11 ARPIN ARSA ARSJ ARX ASAH1 ASAP1 ASB13 ASPHD2 ASRGL1 ASTN2 ASXL1 ATAD2 ATAT1 ATF5 ATG9B ATOH1 ATP11A ATP2A3 ATP5F1A ATP5F1B ATP5F1E ATP6V1B2 ATP6V1C1 ATP6V1C2 ATP6V1H ATP8B1 ATP9A ATP9B ATPAF2 AURKA AZIN1 B2M B3GALT5 B3GNT6 B4GALNT2 B9D1 BACC1 BAIAP2L2 BARX2 BAX BBS4 BCAP31 BCAR3 BCAS1 BCAT2 BCKDHA BCL2 BCR BEST2 BIK BIN3 BIVM BLCAP BLVRA BMX BNIP3 BNIP3L BOLA2 BORA BRCC3 BRME1 BTBD7 BTD BTN2A1 BTN3A3 C1QBP C1RL C2CD4A C4BPB CA8 CABIN1 CABLES1 CABLES2 CACNA2D2 CADPS2 CAMKMT CAMKV CAMTA2 CANT1 CAPN9 CAPNS1 CAPZB CARD16 CASC3 CASP1 CASP5 CASP9 CBFA2T3 CBX8 CCAR2 CCDC116 CCDC136 CCDC149 CCDC167 CCDC25 CCDC60 CCDC68 CCDC93 CCNJL CCNL1 CCT6A CD2BP2 CD5 CDADC1 CDC42BPB CDC42EP1 CDC42EP5 CDCA7 CDIPT CDK5RAP1 CDK8 CDKN1A CDR2 CDS1 CEBPB CELF5 CEMIP2 CENATAC CEP192 CEP76 CES3 CFAP20 CFDP1 CHCHD6 CHCHD7 CHD6 CHMP1B CHMP4B CHMP7 CHP1 CHST5 CHST6 CIAO1 CIB1 CIC CKAP4 CKS1B CLCA1 CLCA2 CLCN7 CLDN1 CLIC1 CLK1 CMC4 CMSS1 CMTR1 CNBD2 CNDP2 CNTROB COA5 COL9A2 COMMD2 COMMD5 COMMD6 COMMD7 COPS3 COPS5 COPS8 COQ2 COQ4 COX10 COX17 CPAP CPNE1 CPNE6 CPNE7 CPSF3 CPT2 CRACD CREBZF CRELD2 CRK CRYBG1 CRYM CSE1L CSNK2A2 CSNK2B CSPP1 CSTF1 CSTF2 CTC1 CTDNEP1 CTDP1 CTNNBL1 CTSE CTSV CUL2 CUL4A CUTA CWH43 CXXC1 CYB5B CYB5D2 CYFIP1 CYP2C18 CYP3A43 CYP4F3 CYRIB CYTIP DAG1 DAPP1 DBNDD2 DCAF13 DCSTAMP DCTN5 DCUN1D2 DDAH2 DDB2 DDX27 DEFA5 DEFA6 DEGS2 DENND2D DENND6B DERL1 DGKE DGKH DGLUCY DGUOK DHDDS DHRS4 DHRS4L2 DHX35 DIDO1 DIS3 DKC1 DLL1 DLST DMD DMTN DNAAF3 DNAH17 DNAI3 DNAJA3 DNAJC16 DNAJC17 DNAJC19 DNAJC22 DNAJC5 DNASE1 DNMT3B DNTTIP1 DOCK5 DPM1 DPP10 DRAP1 DRD2 DSC2 DSCC1 DSG2 DSN1 DTNBP1 DUOX1 DUOX2 DUOXA2 DUSP4 DYM DYNLRB1 DYNLT2 DYRK4 E2F1 E2F4 EBAG9 ECHS1 ECI2 EDEM2 EDN2 EEF1AKMT1 EFNA1 EHD4 EHHADH EIF2S2 EIF3H EIF4A1 EIF5A EIF5AL1 EIF6 ELAC1 ELAC2 ELAPOR1 ELMO2 ELOA ELOC ELP2 ELP3 ELP5 EMC2 EMD EML2 ENDOD1 ENOSF1 ENOX2 ENTPD4 ENTPD8 ENY2 EOLA2 EPB41L1 EPG5 EPHA4 EPHX2 EPN2 ERGIC3 ERLN ERP29 ESYT3 ETFA ETFDH ETHE1 ETNK2 EXOSC3 EXOSC8 FABP3 FAM169A FAM174B FAM217B FAM219A FAM53A FARP1 FAS FBXO16 FBXO25 FBXO48 FBXW5 FCGBP FDFT1 FDXR FECH FER1L6 FGD1 FGD4 FHIP2B FHL2 FITM2 FKRP FLII FMR1 FOXA1 FOXA3 FOXI1 FOXK1 FRMPD2 FRRS1 FTSJ1 FUCA1 FUNDC2 FURIN FUT8 FXR2 FXYD3 FYB2 GABARAP GABRE GABRP GADD45A GAL3ST1 GAL3ST2 GALE GALK2 GALNT1 GALNT10 GALNT7 GALNT8 GAREM1 GAS2 GAS2L1 GATA6 GCNT4 GDPD5 GDPGP1 GEMIN4 GET4 GFI1 GFI1B GGT1 GGT7 GGTLC2 GID8 GINS1 GJC3 GLA GLOD4 GLTP GMEB1 GMEB2 GNA14 GNG13 GNG4 GNPTAB GOLGA6L1 GOLGA6L6 GOLGA7B GOLGA8G GOLM1 GPALPP1 GPKOW GPR19 GPR20 GPR45 GPRC5D GRIN1 GRINA GRPR GSKIP GSR GSS GSTZ1 GTF2E1 GTF2F2 GTF2H1 GTF2IRD1 GTF3A GYS1 GZF1 GZMA H4C5 HADHB HAVCR1 HCN3 HDHD2 HEATR5A HELZ2 HEPACAM2 HES5 HEXA HEXIM1 HGD HID1 HIKESHI HK1 HK2 HM13 HMGCL HNF4A HNMT HOGA1 HOMEZ HOXA2 HOXA4 HOXB6 HOXC11 HSCB HSF1 HSF2BP HSP90AB1 HSPA14 HSPA4L HSPBAP1 HSPE1 HSPH1 HTR3E HYAL1 ICMT IER3IP1 IER5 IFRD1 IFT52 IGFALS IGFBP2 IGFL2 IKBKB IL18 IL1A IL1R2 IL27RA IL37 IMPA2 IMPACT ING1 INO80C INTS8 INTS9 IPO5 IRAG2 ISM2 ISY1 ITCH ITGB7 ITLN1 ITM2C ITPK1 ITPKA IVD JADE3 JAG1 JAK1 JSRP1 KARS1 KAT8 KATNA1 KBTBD6 KCNA6 KCNAB2 KCNK7 KCNMB3 KCTD1 KCTD7 KCTD9 KDM4A KDM6B KHDC4 KHNYN KIF13B KIF19 KIF1C KIF3B KIT KLF4 KLHDC7A KLHL31 KLK1 KLK11 KLK12 KLK15 KLK3 KLRB1 KLRG2 KPNA3 KRABD4 L1TD1 L3MBTL1 LACTB LAMA3 LAMP1 LAMP2 LAPTM4B LAS1L LCN2 LEMD2 LENG9 LEPROTL1 LGALS3BP LGALS4 LIAT1 LIMA1 LMAN1 LNX2 LPAR5 LPCAT3 LPCAT4 LPIN2 LPIN3 LRATD2 LRBA LRIG1 LRP11 LRPAP1 LRRC14 LRRC26 LRRC36 LRRC37A3 LRRIQ4 LSG1 LSM14B LSMEM1 LTA4H LTK LTO1 LUZP1 LY6D LY6E LY6G6D LY6G6F MACC1 MAGEA8 MALT1 MAMSTR MAN2B2 MAP2K4 MAP2K5 MAP3K5 MAP3K6 MAP7D2 MAPK1IP1L MAPK7 MAPKAP1 MAPRE1 MAPRE2 MB MBD1 MBD2 MBP MCMDC2 MCPH1 MCTP2 MCTS1 MDC1 MDM2 ME2 MED10 MED11 MED14 MED30 MED4 MED9 MEI1 MESD METTL5 MEX3C MFSD2A MIA2 MICALL1 MIMS1 MIMS2 MINK1 MKNK2 MMAA MOB3A MOCOS MOCS3 MOGAT2 MOSMO MOSPD1 MOV10 MPDU1 MPI MPPE1 MRGBP MRM3 MRPL13 MRPL18 MRPL36 MRPL48 MRPL57 MRPL9 MRPS31 MRS2 MSL2 MTBP MTDH MTERF3 MTFR1L MTFR2 MTG2 MTHFR MTIF3 MTMR10 MTRF1 MTUS2 MUC1 MUC2 MUL1 MVB12A MYBL1 MYBL2 MYCL MYL12A MYL12B MYLK4 MYO1C MYO1E MYO5B MYO5C MYRF N4BP2L2 NAA16 NAA20 NAA38 NADK NAGA NANP NAPB NAPG NARS1 NAT1 NAT10 NCBP2 NCBP3 NCK2 NCOA3 NCOA5 NCOA6 NCOR1 NCR3LG1 NDEL1 NDRG3 NDUFAF1 NDUFAF2 NDUFAF6 NDUFAF7 NDUFV2 NEDD4L NEK3 NELFCD NELFE NELL1 NEO1 NEU1 NEURL1 NEURL2 NFIX NFS1 NIF3L1 NIP7 NIPA1 NKAP NKRF NLRX1 NMT2 NNAT NOL10 NOL4 NPAS1 NPEPL1 NPFFR1 NPTN NPTX2 NR6A1 NRAP NSMCE1 NSMCE2 NUCB1 NUDCD1 NUDT18 NUDT3 NUDT5 NUDT6 NUDT8 NUFIP1 NUP160 NUP43 NUP58 NUP93 NVL NXT1 OCEL1 OGFOD1 OGFOD3 OGFR OGT OLFM4 OR10H2 ORC3 ORC6 ORMDL1 ORMDL2 OS9 OSBPL2 OSER1 OSGIN2 OTUD6B OTULIN OVCA2 OXA1L OXR1 P2RX4 P2RY1 P4HB PABIR2 PABPC1 PABPC1L PABPC3 PACSIN2 PADI2 PAFAH1B1 PAFAH2 PAIP2 PAK1IP1 PALB2 PAN3 PARD6B PARVB PAX9 PCCB PCID2 PCIF1 PCM1 PCMT1 PCMTD2 PCSK7 PDE4B PDE4C PDE9A PDIA3 PDPK1 PDRG1 PDS5B PDZD7 PEA15 PEDS1 PELP1 PFDN4 PFDN6 PFKFB4 PFN1 PGM1 PHACTR3 PHACTR4 PHAF1 PHETA1 PHF20 PHF23 PHLDA1 PHLDA3 PHLPP1 PIAS2 PIGN PIGR PIGU PIK3C2B PIK3C3 PIP4P2 PIPOX PITPNA PITPNM2 PITX1 PKM PLA2G3 PLA2G4D PLAC1 PLAG1 PLCD1 PLCG1 PLCL2 PLD2 PLEKHA8 PLEKHG3 PLK2 PLLP PLXNB2 PM20D2 PML PNO1 POC5 POFUT1 POFUT3 POGLUT2 POLB POLG POLH POLR1D POLR1H POLR2A POLR2K POLR3D POLR3E POLR3F POMP POMT2 POP1 POU2AF2 POU2AF3 POU5F1B PPARGC1A PPP1R36 PPP1R3D PPP2CB PPP2R2A PPP4R1 PPP6R2 PQBP1 PRAG1 PRELID3B PRIM2 PRMT3 PROM2 PRORP PROSER1 PRPF3 PRPF6 PRPF8 PRPSAP2 PRR14 PRSS53 PSD3 PSMA7 PSMB6 PSMD7 PSME3IP1 PTCHD4 PTDSS1 PTF1A PTGDR PTGDR2 PTGER2 PTGR3 PTK2 PTPN1 PTPRH PUS10 PXMP4 PYM1 R3HDML RAB11A RAB11FIP2 RAB19 RAB22A RAB26 RAB27B RAB3B RAB5B RAB5IF RABEP1 RABGGTA RAD51B RAD9B RAE1 RAI1 RALBP1 RALGAPB RALY RAP1GAP RASD1 RASD2 RASSF6 RB1CC1 RBBP8 RBFA RBIS RBL1 RBM26 RBM38 RBM39 RBM44 RCOR1 RDH5 REEP1 REG3A REG4 RELCH RELL2 REP15 RETNLB RFC3 RFC4 RFXAP RGS9BP RHBDL3 RHEBL1 RHOBTB3 RHOV RIDA RILP RIMS3 RIN3 RIOK3 RIPK2 RIPPLY3 RMC1 RMND5A RMP24 RNASE1 RNF113A RNF114 RNF125 RNF145 RNF167 RNF170 RNF186 RNF19B RNF217 RNF5 RNF6 RNF8 RNMT ROMO1 RORC RPA3 RPA4 RPH3AL RPIA RPL17 RPL30 RPL36AL RPN2 RPRD1A RPRD1B RPS21 RPS27L RPS6KA1 RRM2 RRS1 RTF2 RTTN RUMY1 RUMY2 RXRB S1PR4 SACK1G SALL4 SAMD10 SAMD5 SAP18 SARAF SARS2 SAYSD1 SCGB2A1 SCML1 SCML2 SCNM1 SCO1 SCO2 SDC4 SDHA SEMA4B SENP8 SEPHS1 SEPTIN3 SERINC3 SERPINA1 SERPINA10 SERPINB8 SESN2 SETD6 SF3B6 SFN SGF29 SGMS1 SGPP2 SGSM3 SH2D4A SH3BGRL3 SHC2 SHPK SHROOM3 SIAE SIAH1 SIDT1 SIPA1L3 SKA3 SLC12A1 SLC13A3 SLC16A13 SLC18A1 SLC18B1 SLC22A3 SLC25A11 SLC25A14 SLC25A15 SLC25A3 SLC25A32 SLC25A36 SLC27A2 SLC28A3 SLC2A12 SLC2A4RG SLC35A4 SLC35H1 SLC37A1 SLC38A9 SLC40A1 SLC44A2 SLC67A2 SLC6A14 SLC6A4 SLC6A6 SLC7A6 SLC7A6OS SLC8B1 SLC9A1 SLC9A2 SLC9A8 SLCO4A1 SLITRK6 SMAD2 SMAD4 SMG1 SMG6 SMIM29 SMIM45 SMOC1 SMPDL3B SMPX SMYD3 SNRNP48 SNRPC SNX21 SOCS6 SORBS1 SP140L SPACA3 SPAG7 SPATA18 SPATA2 SPATA20 SPATA25 SPATA33 SPDEF SPDYA SPECC1 SPG11 SPIB SPIDR SPINDOC SPINK4 SPNS1 SPNS2 SPRING1 SPRR1A SPRR3 SPRYD7 SPTLC3 SQLE SQOR SRD5A1 SRD5A3 SREBF1 SRSF6 SS18 SS18L1 SSTR1 ST6GALNAC1 STAG2 STAMBP STARD13 STARD5 STAU1 STEEP1 STIM2 STIP1 STK31 STK4 STS STX16 STX18 SULT1B1 SUN1 SUOX SUPT20H SUPT7L SYNJ2BP SYS1 SYTL1 SYTL5 TADA2B TAF11 TAF2 TAF4 TAF9B TATDN1 TAX1BP3 TBC1D10A TBC1D31 TBC1D4 TBP TBX3 TC2N TCEANC TCFL5 TCN2 TDRKH TENT4B TENT5A TEX30 TFAP4 TFDP1 TFF1 TGIF2 THBS4 THOC2 THRSP TIGD1 TIMM21 TIMM22 TIMM8A TINF2 TLCD3A TM9SF4 TMBIM6 TMC4 TMCO4 TMED10 TMEM102 TMEM126B TMEM143 TMEM150A TMEM170B TMEM184B TMEM185A TMEM229B TMEM242 TMEM254 TMEM255B TMEM31 TMEM39A TMEM61 TMEM67 TMEM74B TMEM92 TMIGD2 TMOD2 TMTC2 TNFAIP8 TNFRSF10A TNFRSF10B TNFRSF10C TNFRSF10D TNFRSF11A TNFSF13 TNFSF9 TNIK TNK1 TNKS TNNC2 TOB2 TOM1L2 TOMM34 TOP1 TOP1MT TOP3A TOPBP1 TOX TOX3 TP53 TP53I3 TP53RK TPD52L2 TPGS2 TPSG1 TPX2 TRAF3IP2 TRAPPC1 TRAPPC2B TRAPPC8 TRERF1 TRIM16 TRIM22 TRIM39 TRIM52 TRIM75 TRIM8 TRIOBP TRMT2B TRPC4AP TRPM4 TSPAN1 TSPAN14 TSPAN8 TSPYL1 TSR2 TST TTC19 TTC32 TTC38 TTC9 TTI1 TTI2 TTLL2 TTPAL TUBGCP3 TXLNA TXN2 TXNL1 TXNL4A TYMS TYW5 UBA7 UBAC2 UBE2C UBE2G1 UBE2I UBE2V1 UBE3B UBE4B UBL4A UBL7 UBR5 UBXN8 UCHL3 UCKL1 UCP2 UFM1 UGDH UGT1A10 UGT2B7 UGT8 ULBP3 UNC13D UNKL UPF3B UQCC1 UQCC4 USP27X USP31 USP39 USP7 USPL1 UTP14A UTP23 UTP4 VAMP2 VAPA VAPB VASP VCPIP1 VILL VIRMA VMA21 VPS18 VPS33B VPS37A VPS4B VPS53 VPS72 VSIG2 VSIG8 VWA5A VWA5B2 WARS2 WASHC5 WDR25 WDR46 WDR53 WDR7 WDR74 WFDC2 WIF1 WNT11 WNT8B WRAP53 WRNIP1 WSB2 WWC3 WWOX XBP1 XDH XKR8 XPO4 XPO5 XPO6 XPO7 YAE1 YTHDF1 YWHAB YWHAE ZBED5 ZBED8 ZBTB2 ZBTB4 ZBTB7C ZC3H15 ZC4H2 ZCCHC2 ZCCHC24 ZDHHC18 ZDHHC3 ZDHHC9 ZFAND1 ZFP41 ZFP64 ZFTA ZFYVE19 ZFYVE9 ZGPAT ZMAT3 ZMYM5 ZMYND12 ZNF117 ZNF12 ZNF19 ZNF217 ZNF23 ZNF236 ZNF24 ZNF250 ZNF251 ZNF263 ZNF34 ZNF407 ZNF428 ZNF43 ZNF449 ZNF451 ZNF488 ZNF518B ZNF541 ZNF547 ZNF570 ZNF572 ZNF606 ZNF621 ZNF623 ZNF639 ZNF674 ZNF696 ZNF7 ZNF706 ZNF707 ZNF75D ZNF860 ZNG1F ZPR1 ZSCAN12 ZSWIM1 ZSWIM3 ZSWIM7
